Paper: PMC12789466
Gene lists read by software from the paper's tables and supplementary files (Rummagene). Names were converted to human gene symbols, whatever the organism studied; row order is not kept.

Column: 41598_2025_30752_MOESM3_ESM.docx-1-Unnamed_0
Genes (10): ACTR3B, BAG1, BCL2, CCNE1, CDC6, BIRC5, BLVRA, CDC20, CCNB1, ANLN
